Gene lists read by software from the paper's tables and supplementary files (Rummagene). Names were converted to human gene symbols, whatever the organism studied; row order is not kept.

Genes (19): CD8A, CD163, CEACAM8, CD19, NOS2, KIR2DL1, CD2, CCR8, CD1C, CD86, HLA-DPB1, CCL2, CD3D, STAT6, CD79A, IL13, IL21, STAT1, CD8B
Column: KCCY_22_2159203.nxml--Gene_Marker

Paper: PMC10026870
